Source: Rummagene, which extracts columns of genes from supplementary tables. Genes are given as human symbols even where the study used another organism, and not in the table's order.

Genes (5): ADAP1, CCN1, GPN2, OPHN1, SLC2A3
Column: 41598_2018_36912_MOESM5_ESM.xlsx-Foglio1-A-T_1_a
Caption: and down-regulated genes (DEGs) was identified for each neuronal line following KCl-depolarization (Suppl. Table **4**)  Dataset 4

Genes (25): ADAP1, CCN1, CLK1, COL1A2, CSMD1, DUSP1, EGR1, FOS, GPN2, H1-4, HPX, JUND, LENG8, LFNG, LRRC66, NPAS4, NR4A1, NR4A2, NR4A3, OPHN1, PHF13, PPP1R15A, SLC2A3, TOB2, TXNIP
Column: 41598_2018_36912_MOESM5_ESM.xlsx-Foglio2-gene
Caption: and down-regulated genes (DEGs) was identified for each neuronal line following KCl-depolarization (Suppl. Table **4**)  Dataset 4

Genes (685): A2M, ABRACL, ACAN, ACAP1, ACTN1, ADAM20, ADCY8, ADGRB1, ADGRG2, ADGRL2, ADRA2A, AEBP1, AFF1, AFF2, AGBL1, AHNAK, AKR1E2, ALDH1L1, ALDH8A1, ALPL, ANK1, ANKRD18B, ANKRD36, ANKRD36C, ANO2, ANO3, ANTXR2, ANXA5, APCDD1, APOBEC3C, AQP4, ARHGAP10, ARHGAP20, ARX, ASGR1, ATP1A2, B3GLCT, B4GALNT3, BARHL2, BBOX1, BCAN, BCAS1, BDNF, BEX5, BICDL1, BOC, BST2, C1QL3, C1QL4, C3orf70, C4B, C8orf34, CA10, CACNA1A, CACNA1D, CACNA1E, CACNA1I, CACNA2D2, CACNG5, CADM1, CADM2, CALB1, CALB2, CAMKV, CARD16, CATSPERB, CAV1, CBLN1, CBLN2, CCDC80, CCDC88A, CCN2, CCZ1, CD82, CD9, CDH13, CDH23, CDK18, CDK6, CENPI, CFH, CFI, CGNL1, CHAT, CHGB, CHL1, CHRM2, CHRNA2, CHST1, CHST2, CLCN5, CLEC18A, CLSTN2, CNTN6, CNTNAP3B, CNTNAP4, COL12A1, COL1A1, COL1A2, COL20A1, COL23A1, COL4A1, COL6A1, COL6A3, COL9A1, COLEC12, CPNE4, CPNE5, CPNE6, CPS1, CRABP1, CRABP2, CRHBP, CRTAC1, CRYBA2, CSAG2, CSAG3, CSMD1, CSMD2, CST3, CTSC, CTSF, CTSH, CTSS, CYP21A2, CYP2D7, CYP4V2, DACH1, DAD1, DBI, DCBLD2, DCDC1, DCN, DDB2, DDR2, DGKI, DHRS2, DLGAP3, DLK1, DLL3, DLX1, DLX2, DLX5, DLX6, DMKN, DNAJC15, DNASE2B, DNER, DOCK11, DOK5, DPP10, DPP6, DPY19L2, DRC4, DRD1, DRD2, DTHD1, EBF1, ECEL1, ECM1, EDNRB, EGFR, ELAPOR2, ELAVL4, ELN, EML2, EMX2, ENPP2, ENPP6, ENTREP1, EOMES, EPHA5, EPHA6, EPHA7, EPM2A, ERBB3, ESPN, ESRRG, EYA1, EYA2, EYA4, F5, FABP3, FAM181B, FAT4, FBLN1, FBLN5, FBN2, FBXW4, FCGBP, FEV, FEZF1, FGFR2, FIBIN, FN1, FOLH1, FOXD1, FOXD4L1, FOXP2, FPGT, FREM2, FRZB, FSIP2, FSTL5, FZD7, GABRA2, GABRB1, GABRB2, GABRG1, GABRG2, GABRQ, GAD1, GAD2, GAL, GALNT17, GATA3, GATM, GBX2, GCH1, GDF15, GDF3, GDPD2, GFAP, GGH, GHR, GIPR, GJA1, GJD2, GLRA1, GLRA3, GLUL, GOLGA6L10, GOLGA6L9, GOLGA8K, GPC3, GPR50, GPR83, GRAMD2B, GREB1L, GRHL1, GRIA1, GRID2, GRIK1, GRIK2, GRIK3, GRIP2, GRK5, GRM3, GRM7, GRM8, GSDMB, GSN, GSTM1, GSTM4, GSTO1, GSTO2, GTF2H2, GTF2H2C, GYPC, H1-0, H3C8, HAP1, HAS2, HCRTR2, HEG1, HEPH, HEY2, HFE, HK2, HLA-A, HLA-B, HLA-C, HOXA2, HOXA3, HOXB3, HPX, HRC, HS3ST3A1, HSD17B14, HSPB1, HSPB8, IAH1, ID2, IFI16, IFI6, IFITM2, IFITM3, IGLON5, IGSF21, IGSF9, IKZF1, IL17RC, IL1RAP, IL1RAPL1, IQGAP3, IRAK4, IRX2, IRX5, ISG15, ISL1, ISLR2, ITGB3, ITM2C, JAG1, JHY, KCNB2, KCND3, KCNH5, KCNJ12, KCNJ16, KCNJ3, KCNJ5, KCNJ6, KCNN2, KCNT1, KCTD16, KIDINS220, KIF23, KIF26A, KIT, KITLG, KLF7, KLHDC1, KLHL1, KLHL13, KLHL14, KLHL29, KLHL4, KLRC2, KPNA5, KRT18, LAMA4, LAMC2, LAMP2, LAMP5, LDHA, LEF1, LGALS1, LGALS3, LGI1, LHFPL3, LHX6, LIN28B, LIPG, LMO2, LMO3, LMX1B, LPL, LRAT, LRP1B, LRRC37A, LRRC37A2, LRRC55, LRRC61, LRRTM4, LYN, LYNX1, LZTS1, MAF, MAG, MAGEL2, MAOB, MAP3K1, MASP1, MBP, MCHR1, MDC1, MDK, ME1, ME3, MET, MINAR1, MKRN3, MLIP, MMP16, MPP1, MRI1, MSN, MT2A, MT3, MTERF4, MXRA5, MYADM, MYC, MYH14, NAGA, NBPF10, NBPF15, NBPF20, NBPF3, NDNF, NDST3, NDST4, NDUFV3, NECTIN1, NEUROD6, NFATC4, NFIA, NFIX, NGFR, NIBAN1, NIPSNAP3A, NKD1, NKX6-1, NLGN4X, NMU, NNAT, NOMO3, NOS1AP, NPIPA5, NPIPB15, NPTXR, NR2E1, NR2F1, NR2F2, NRCAM, NRIP1, NRP1, NRSN1, NTNG1, NTS, NUTM2A, NUTM2B, NUTM2E, NWD2, NXPH1, OCIAD2, OCLN, OLIG2, OXT, P2RX7, PAH, PALM2AKAP2, PAX2, PAX6, PAX7, PAX8, PCDH11X, PCDH11Y, PCDH19, PCDH8, PCDHB2, PCP4, PDE1B, PDE7B, PDGFC, PDGFRA, PDYN, PDZRN4, PHYH, PI16, PIK3AP1, PKIB, PKP2, PLA2G4A, PLCB3, PLCE1, PLK2, PLXDC2, PMCH, POMZP3, POTEE, POTEF, POTEI, POU5F1, POU6F2, PPP1R11, PPP1R3C, PPP2R2C, PPP2R5A, PRDM8, PREX2, PRKACB, PRKCB, PRKCG, PRKX, PRR32, PRSS35, PTGDS, PTN, PTPRH, PUS7L, RAI2, RASD1, RASGRF1, RASGRP1, RBFOX1, RBMS1, RBP1, RCAN2, RFPL2, RGMB, RGPD8, RGS4, RIGI, RIMBP3, RNASEL, RND1, RNF149, RNF213, ROBO1, ROBO2, ROBO3, RORA, RPSA2, RRAGD, RRP12, RSPO2, RTL1, S100A10, S100A16, S100B, SARDH, SAT1, SBNO2, SCAMP3, SCG5, SCN4B, SCUBE2, SDSL, SEMA3C, SEMA3E, SERPINE1, SERPING1, SERPINH1, SETD7, SEZ6L, SFMBT2, SFRP1, SFRP2, SGCG, SH3BP4, SH3GL2, SH3PXD2A, SH3RF3, SHH, SHISA4, SHISA9, SIAH3, SIDT1, SIRAL2, SIRPA, SIX3, SLC12A8, SLC17A8, SLC1A3, SLC24A3, SLC32A1, SLC35E2B, SLC35F4, SLC43A3, SLC44A3, SLC44A5, SLC6A11, SLC7A5, SLCO5A1, SLITRK2, SLITRK4, SLITRK6, SMOC1, SNCG, SNTG2, SNU13, SOSTDC1, SP8, SP9, SPARCL1, SPATA18, SPATS1, SPATS2L, SPINK5, SPOCK1, SPOCK2, SPON2, SPP1, SRGAP2C, SRPX2, SST, ST8SIA5, STK32B, STXBP6, SUCO, SV2B, SYN2, SYNDIG1, SYNPR, SYT7, SYT9, TAC1, TAC3, TAFA5, TAGLN2, TANC1, TAS2R5, TBC1D3C, TBL1X, TC2N, TCEAL6, TCF12, TCF4, TCF7L1, TCF7L2, TES, TGFB1I1, TGFBI, TH, THNSL2, THY1, TIMP3, TLR4, TMEM132E, TMEM150C, TMEM255A, TMEM26, TMEM38B, TMIE, TMTC2, TNR, TOP2A, TOX2, TPH2, TPM2, TRANK1, TRH, TRPC3, TSHR, TSHZ1, TSHZ3, TSPAN12, TTR, TUBB2A, TUBB8, TXNDC15, UBE2QL1, UGT8, UNC5B, UNC5C, UNCX, USP44, UTS2, UTY, VCX3A, VCX3B, VSNL1, WASF1, WDR76, WEE1, WHRN, WNT4, WSCD1, WWC1, XPR1, ZBTB7C, ZDHHC11B, ZEB2, ZFP3, ZFPM2, ZIC1, ZIC2, ZIC3, ZIC4, ZIC5, ZNF132, ZNF217, ZNF300, ZNF334, ZNF385D, ZNF439, ZNF469, ZNF525, ZNF559, ZNF578, ZNF589, ZNF69, ZNF703, ZNF714, ZNF717, ZNF736, ZNF804A, ZNG1E, ZNG1F, ZNRF3, ZP3, ZPLD1, ZSWIM5
Column: 41598_2018_36912_MOESM6_ESM.xlsx-Foglio1-A-T1
Caption: differentially expressed in A-T1 and ATM-KO1 relative to WT1 are listed in Suppl. Table **5**  Dataset 5

Genes (277): A2M, ABCA1, ADAM9, ADGRB2, ADGRG2, AGT, AHNAK, ANXA1, ANXA2, ANXA5, APCDD1, AR, ARHGAP29, ARHGEF6, ARMC3, ART3, ASPM, ATP1A2, AURKB, B2M, BACE2, BBOX1, BCAM, BCAN, BEX5, BMP1, BTN3A2, BUB1, C1QL1, C4B, C4orf50, CA10, CACNG7, CADPS2, CARD16, CASP1, CCDC80, CCDC82, CCN1, CCN2, CD109, CD36, CD44, CD9, CDCA8, CDH1, CDH9, CDKN1A, CELSR1, CFAP299, CFI, CHST3, COL1A1, COL1A2, COL3A1, COL4A1, COL6A3, CPNE8, CPQ, CPXM2, CRISPLD1, CRYAB, CTDSP2, CWF19L2, CXCL12, DCN, DIAPH3, DLGAP5, DNAH9, DNASE2B, DSC3, DTHD1, DYNLT5, EDNRA, EEPD1, EFHD2, EGFR, ELN, EMP1, EMP3, ENPP2, EOMES, EPHA6, EPHB6, F5, FABP3, FAS, FBLN5, FBXO4, FBXW4, FN1, FOS, FSTL1, FZD7, GABRA2, GABRA3, GABRB1, GAL, GDA, GDPD2, GFAP, GJA1, GLIPR2, GLMP, GOLGA8H, GPC4, GPNMB, GRAMD2B, GRIN2A, GRIN3A, GRN, GUCY1A2, GYPC, H1-0, H1-3, H1-5, H2AC11, H2AC12, H2AC13, H2AX, H2BC11, H2BC12, H2BC13, H2BC14, H2BC17, H2BC9, H3C10, H3C11, H3C2, H3C7, H3C8, H4C1, H4C2, HES1, HEY1, HLA-A, HLA-B, HLA-C, HLA-E, HOXA2, HOXB3, HSPB8, IFI27, IFI6, IFITM3, IGFBP5, IL13RA2, IQGAP3, ITM2C, ITPKB, JHY, KCND3, KCNN3, KCTD15, KIF11, KIFC1, KIRREL3, KLHL4, KRT18, KRT8, LAMB2, LGALS1, LGALS3, LGALS3BP, LPL, LRP10, LUM, LYPD1, MAN1C1, ME1, MEGF11, MFGE8, MKI67, MLC1, MLIP, MMP14, MMP2, MRC2, MSMO1, MYBL2, MYD88, MYOF, NAALAD2, NDC80, NEK6, NFATC1, NFIC, NFIX, NID2, NPC2, NPTX2, NR2E1, NTN1, NUPR1, OLFM1, OPRM1, PAH, PALMD, PAPSS2, PARM1, PBXIP1, PCDH11X, PCSK2, PDGFC, PDLIM2, PDPN, PGAP4, PI15, PLTP, PLXND1, PMP22, POTEE, PPP2R2C, PREX1, PRLR, PROM1, PSRC1, PTGDS, PTPRU, PYGL, RASGRF1, RBP1, RPH3A, RRM2, S100A10, S100A11, SACK1D, SCN7A, SERPINH1, SEZ6L, SHH, SLC15A2, SLC24A3, SLC4A2, SLC6A11, SLC6A17, SLFN5, SNCB, SOX21, SOX9, SPARC, SPARCL1, SPATA18, SPON1, SPP1, SRPX2, STK32B, STOM, SULF1, TACR1, TAGLN2, TANC1, TAP1, TFF3, TFPI, TGIF1, THBS2, TIMP3, TMEM132E, TNC, TOP2A, TSHZ2, TTC6, TTYH1, TYMS, UHRF1, UNC5B, VAX1, WDR49, WDR62, WWTR1, YBX3, ZBED5, ZC3HAV1, ZFP36L1, ZIC2, ZNF14
Column: 41598_2018_36912_MOESM6_ESM.xlsx-Foglio1-ATM-KO1
Caption: differentially expressed in A-T1 and ATM-KO1 relative to WT1 are listed in Suppl. Table **5**  Dataset 5

Genes (427): ABT1, ADAMTS1, ADM, ADO, ADPRM, ADRB2, AEN, AFP, AKAP13, AKAP17A, ALG2, ANGPTL4, ANKRD49, ARC, ARHGAP42, ARL4D, ASMT, ASPM, ASTE1, ATF3, AVPI1, AVPR1A, BHLHE40, BIK, BLID, BNIPL, BOC, BTBD8, BTG2, BTN1A1, C11orf71, C11orf96, C1orf21, C1orf35, C9orf152, C9orf153, CACHD1, CAV2, CBLB, CBX4, CBX8, CCDC86, CCDC89, CCL25, CCN1, CCN2, CCSER1, CD14, CD70, CDKN1A, CDKN2AIP, CDKN2B, CGB7, CHD7, CIART, CLDN1, CLDN4, CLP1, CNEP1R1, COTL1, COX8C, COXFA4L3, CRISPLD2, CSRNP1, CXCL8, CYP27B1, DACH1, DHH, DIO3, DKK1, DLGAP1, DLX3, DNAJC25, DNAJC25-GNG10, DOCK4, DSCAM, DUS3L, DUSP1, DUSP14, DUSP2, DUSP4, DUSP5, DUSP6, EDN1, EEPD1, EGR1, EGR2, EGR3, EGR4, EPHA2, EPOP, ERLN, ERRFI1, ETV3, EXOC8, EYA2, FAM209A, FAM209B, FAM43A, FARS2, FAT4, FBXL12, FCER1G, FDXR, FEM1A, FICD, FITM1, FITM2, FOS, FOSB, FOSL1, FOSL2, FOXC1, FOXP2, FOXQ1, FRMD5, FRYL, FSCN3, FST, GABRQ, GADD45A, GADD45B, GAGE10, GAGE7, GCC1, GDF15, GDF6, GEM, GLIS3, GNRH1, GPR50, GRIP1, GRPEL1, GUCA1B, H1-1, H1-3, H1-5, H3C2, H3C6, HAP1, HBEGF, HELT, HES5, HEXIM1, HIC1, HLA-B, HRH4, HS3ST5, HSPB3, IDI2, IER3, IER5, IER5L, IFI6, IFNGR1, IGIP, IL13, IMP4, INSIG1, INSL3, IRF1, ISG15, ISG20, JAKMIP2, JARID2, JMJD1C, JUNB, KBTBD8, KCNF1, KCNJ2, KDM5B, KDM6A, KLF10, KLF12, KLF4, KLF5, KLF6, KLHL11, KRTAP10-7, KRTAP2-3, KTI12, LEAP2, LEFTY1, LEP, LIPT1, LRIG1, LRRC72, LRTM3, LSMEM1, LTB4R, LY6K, LYAR, M6PR, MAFF, MAFK, MAGI2, MAK16, MAML2, MCHR1, MED13L, MED27, MEIS1, METRNL, MGARP, MPC1L, MRPL44, MRPS31, MSANTD1, MSX2, MT1A, MYC, MYLIP, NANOG, NCKAP5, NCOA1, NDC80, NEU1, NEUROG1, NFKBIA, NFKBIZ, NHLH1, NIP7, NIPAL4, NOM1, NOP16, NOP2, NPAS4, NPIPB3, NPIPB4, NR0B1, NR4A1, NR4A3, NRARP, NRN1L, NSMCE3, NUDT15, NXF1, OCSTAMP, OTOR, PABPC3, PARD3, PCDH20, PDE10A, PDZRN3, PDZRN4, PER1, PER2, PHLDA1, PHLDA2, PHLDA3, PHLPP1, PIGW, PIM1, PIM2, PIM3, PLAU, PLCH1, PLEKHA5, PLK2, PLK3, PLPBP, PLXNA2, PMAIP1, PMCH, PNLDC1, PNO1, PNP, PNPLA2, POLH, POLR1C, POLR1F, POPDC2, POU3F1, PPAN, PPP1R10, PPP1R27, PRDM1, PRIM1, PSPN, PSTK, PTGER1, PURA, PUS1, PUSL1, RAP2B, RAPGEF2, RASD1, RASL11A, RBM18, RELB, RELT, RFX4, RGS16, RGS2, RHOB, RHOV, RINL, RIOK2, RNF183, RNF6, ROCK2, RPP40, RRAD, RRH, RRS1, RSPO2, RSPO3, RSRP1, RUMY1, S1PR3, SAC3D1, SBSN, SCG2, SCO2, SDE2, SELPLG, SERPINC1, SERPINE1, SERTAD1, SESN1, SESN2, SETBP1, SFN, SHISA2, SIK1, SIRT7, SIX1, SLC30A1, SLC35F4, SLC39A2, SLITRK1, SMG8, SNAI1, SNAI2, SNCAIP, SOCS1, SOS1, SOWAHD, SOX12, SOX5, SP6, SPACDR, SPMAP1, SPMIP10, SPRY2, SPTY2D1, SPX, SRF, SRGAP1, SRPRB, STARD5, STH, STK17A, SVIL, SWSAP1, SYCE2, TAFA1, TANC2, TAS2R10, TAS2R14, TBCC, TBX21, TCF4, TENT5A, TENT5B, TENT5C, TFPI2, THAP1, THBS1, THOC6, TIGD6, TIMM22, TLCD1, TMEFF2, TMEM100, TMEM108, TMEM131L, TMEM158, TMEM184C, TNFAIP3, TNFRSF10C, TNFRSF10D, TNFRSF12A, TNFSF9, TOB1, TOR1AIP1, TOR1B, TOX, TOX3, TRIAP1, TRIB1, TSHZ3, TSTD1, TUT1, TWIST1, UCN, UQCC4, URB2, UTP25, VAMP1, VGF, YOD1, YRDC, ZBTB21, ZBTB6, ZBTB9, ZCCHC12, ZCCHC3, ZFP36, ZNF10, ZNF16, ZNF28, ZNF280A, ZNF367, ZNF408, ZNF426, ZNF442, ZNF468, ZNF536, ZNF556, ZNF574, ZNF593, ZNF597, ZNF608, ZNF609, ZNRF3, ZSWIM6
Column: 41598_2018_36912_MOESM2_ESM.xlsx-Suppl_Table_1-Supplementary_table_1_List_of_significantly_differentially_expressed_genes_in_WT2_and_WT2_ATMi_cells_after_CPT_treatment
Caption: As Top**1**  Dataset 1

Genes (446): ABT1, ADAMTS1, ADM, ADO, ADPRM, ADRB2, AEN, AFG2B, AFP, AKAP13, AKAP17A, ALG2, ALPG, ANKRD37, AP5S1, ARC, ARHGAP42, ARID5A, ARL4A, ARL4D, ARRDC3, ASMT, ASTE1, ATF3, ATXN7L2, AUTS2, AVPI1, AVPR1A, B9D2, BHLHE40, BLID, BMP2, BMPR1B, BOC, BTBD8, BTN1A1, C1orf21, C1orf53, CA2, CACHD1, CAV1, CAV2, CBLB, CBX4, CBX8, CCDC86, CCL20, CCN1, CCN2, CDH20, CDK14, CDKN1A, CDKN2B, CECR2, CHAC1, CHD7, CHPF, CIMIP7, CLDN1, CLDN4, CLP1, COA7, COQ10B, COTL1, COXFA4L3, CRISPLD2, CSRNP1, CXCL6, CXCL8, CYCS, CYP27B1, CYTL1, DACH1, DCXR, DDIT4L, DIP2B, DIP2C, DKK1, DLGAP1, DLX3, DNAJC25, DNAJC25-GNG10, DOCK4, DPH2, DSEL, DUS3L, DUSP1, DUSP14, DUSP4, DUSP5, DUSP6, EBF1, EDN1, EGR1, EGR2, EGR3, EGR4, EIF1AD, ELAVL2, EPHB1, ERLN, ERRFI1, ETV5, EXOC8, EXT1, EYA2, FAM209A, FAM209B, FAM43A, FASTKD3, FAT4, FBXL12, FBXL7, FBXO45, FCER1G, FDXR, FICD, FITM1, FITM2, FMO2, FOS, FOSB, FOSL1, FOSL2, FOXC1, FOXF2, FOXP2, FOXQ1, FRMD5, FRYL, FST, GABRQ, GADD45A, GADD45B, GAGE7, GCC1, GCLM, GDF15, GDF6, GEM, GIMAP1, GLIS3, GPATCH4, GPR183, GPR50, GRIP1, GRPEL1, GRWD1, GRXCR1, GUCA1B, GZF1, H3-3B, H3-4, H3-5, H3C2, H3C3, HAP1, HBEGF, HES5, HEXIM1, HIC1, HS3ST5, IBA57, IDI1, IDI2, IER5L, IFNGR1, IGFBP3, IMP4, INSIG1, ISG15, ISOC1, ITPKA, JAKMIP2, JARID2, JMJD1C, JUNB, KBTBD8, KCNF1, KCNJ2, KCNV2, KDM5B, KDM6A, KLF10, KLF12, KLF4, KLF5, KLF6, KLHL11, KMT2E, KRT17, KRTAP2-3, KTI12, LEFTY1, LGALS7, LIPT2, LLPH, LRIG1, LRRC72, LRTM3, LSMEM1, LTV1, LYAR, M6PR, MAFF, MAFK, MAK16, MAML2, MCHR1, MED13L, MED27, MEIS1, MEIS2, METTL23, MFSD12, MFSD2A, MLLT10, MMP10, MPC1L, MRPL44, MRPL54, MRPS31, MSANTD1, MSX2, MT1A, MT1E, MT1M, MT1X, MYC, MYLIP, MYO10, MYO9A, NCKAP5, NCOA1, NDC80, NDUFAF4, NFIA, NFIB, NFKBIZ, NHLH1, NIP7, NIPAL4, NOG, NOL6, NOM1, NOP16, NOP2, NOP56, NPAS4, NPIPB3, NPIPB4, NPTX2, NR0B1, NR4A1, NR4A2, NR4A3, NRIP3, NRN1L, NUDT15, NUMB, OR56B4, OR8D1, PAK1IP1, PARD3, PARD3B, PCDH20, PCGF1, PDE10A, PDE9A, PDZRN3, PDZRN4, PER1, PER2, PHLDA1, PHLDA2, PHLPP1, PIGW, PIM1, PIM2, PIM3, PLCH1, PLEKHA5, PLK2, PLK3, PLXNA2, PMAIP1, PNLDC1, PNO1, PNP, PNPLA2, POLR1C, POLR1F, POPDC2, POU3F1, POU5F2, PPAN, PPP1R10, PPP1R27, PPRC1, PROK2, PSD3, PSPN, PSTK, PTGER1, PTGER4, PTX3, PUS1, PUSL1, RABIF, RAP2B, RAPGEF2, RASD1, RASL11A, RBM18, RBM47, RELT, RFPL4AL1, RFX4, RGCC, RGS2, RGS4, RHOB, RHOV, RINL, RIOK2, RNF130, ROCK2, RPP40, RRAD, RRP9, RRS1, RSPO2, RSPO3, SCG2, SCO2, SDE2, SERPINC1, SERPINE1, SERTAD1, SESN1, SESN2, SETBP1, SFN, SHISA2, SIK1, SIPA1L2, SIRT7, SIX1, SLC25A33, SLC2A8, SLC30A1, SMG8, SNAI2, SNCAIP, SOCS1, SOS1, SOX5, SPMAP1, SPMIP10, SPRY2, SPRY4, SPTY2D1, SPX, SRF, SRGAP1, SRM, SRPRB, SSH2, SST, ST18, STARD5, STC1, STH, STK17B, SVIL, SWSAP1, TAS2R10, TAS2R13, TAS2R39, TBCC, TCF12, TCF4, TCIM, TENT5A, TENT5B, TENT5C, TFB2M, TFPI2, THAP1, THBS1, TIAM1, TIGD6, TIMM22, TIPARP, TMEM100, TMEM108, TMEM158, TMEM41A, TMEM74, TNFRSF10D, TNFRSF12A, TNFSF9, TNRC6B, TOR1B, TOX, TOX3, TP53INP2, TRIAP1, TRIB1, TRMT6, TSHZ3, TSSC4, TSTD1, TUBB4B, TUT1, TWF1, ULBP2, UQCC4, URB2, UTP25, UTS2, VAMP1, VGF, YARS2, YRDC, ZBTB21, ZBTB6, ZBTB9, ZCCHC12, ZEB2, ZMYND8, ZNF10, ZNF16, ZNF28, ZNF367, ZNF426, ZNF442, ZNF462, ZNF468, ZNF536, ZNF556, ZNF574, ZNF608, ZNF609, ZNRF3, ZSWIM6
Column: 41598_2018_36912_MOESM2_ESM.xlsx-Suppl_Table_1-Unnamed_8
Caption: As Top**1**  Dataset 1

Paper: PMC6346060
